Paper: PMC10073103
Source: Rummagene, which extracts columns of genes from supplementary tables. Genes are given as human symbols even where the study used another organism, and not in the table's order.

Column: 41598_2023_32605_MOESM1_ESM.docx-4-Gene
Caption: well controlled when the explanatory variables follow different distributions. Table 1 and Supplementary Table **S1**  Supplementary Information
Genes (28): ADAM9, APOC1, APOC2, APOC3, APOC4, APOE, ATF7, ATF7IP, CAV1, FGF1, FGF10, HBG2, HNRNPC, HSD11B1, HSPA1A, HSPA5, KLF5, MICA, MTHFD1, NAT1, NGF, POMT1, PON3, RELN, SLC11A2, TOMM40, TREM2, WHRN

Column: 41598_2023_32605_MOESM1_ESM.docx-5-Gene
Caption: well controlled when the explanatory variables follow different distributions. Table 1 and Supplementary Table **S1**  Supplementary Information
Genes (22): ANKRD30A, ARSB, BLTP3B, CALML4, CAPS2, CD36, COL6A5, DIS3, GARIN4, GH2, KALRN, KCNK16, MNS1, OR7G3, PCDHA9, PTPRH, PZP, SVOPL, TCHHL1, TMEM134, VPS13C, ZNF543
